Paper: PMC12538952 (part 1 of 6)
Gene lists read by software from the paper's tables and supplementary files (Rummagene). Names were converted to human gene symbols, whatever the organism studied; row order is not kept.

Column: 12864_2025_Article_12133.nxml-Table_2-Environmental_climatic_adaptation
Genes (32): AGAP3, ANO2, ATRNL1, CDK14, CNGA4, CSMD3, DISC1, ENAH, EXOC6, GRIK4, GRIN2B, GRXCR2, KLHL29, KLHL3, MICU2, OLA1, PCDH15, PDE11A, PHF14, PNPT1, PPA2, PRMT8, RBM45, REV1, RUNDC3B, SACK1B, TENM4, THSD7B, TNKS, TRMT44, XPO4, ZFHX4

Column: 12864_2025_Article_12133.nxml-Table_2-Immune_response
Genes (13): BCHE, BPI, FER, IDO1, MGAT5, NEDD4L, PSD3, SELL, SEMA5A, TUBGCP5, UGGT2, UQCC1, ZDHHC13

Column: 12864_2025_Article_12133.nxml-Table_2-Body_and_growth_traits
Genes (11): ANG, DIAPH3, EIF5B, FCHSD2, FER, MYO5B, RNF213, RPF2, SORCS1, TIPE3, TMEM132C

Column: 12864_2025_Article_12133.nxml-Table_2-Unnamed_3
Genes (10): ADAMTSL3, CCSER1, CDH18, DKK3, FAM135A, MCM3AP, NLN, NR2E1, POP1, TNS3

Column: 12864_2025_Article_12133.nxml-Table_2-Unnamed_4
Genes (6): ADAM12, ANG, FER, NALCN, NFS1, SNX29

Column: 12864_2025_Article_12133.nxml-Table_3-Reproductive_traits
Genes (12): ADAM18, ADAMTSL1, CAMK1D, CEP250, CNNM1, KDM1A, LMTK2, SMC1B, STIM1, TEX46, THAP11, TMC1

Column: 12864_2025_Article_12133.nxml-Table_3-Skin_and_hair_follicle_biology
Genes (6): ANG, FER, GPR158, MITF, MYO5C, PKHD1

Column: 12864_2025_Article_12133.nxml-Table_3-Milk_productive_traits
Genes (6): ASTN2, DLC1, FGF12, FHOD3, SORCS3, SV2B

Column: 12864_2025_Article_12133.nxml-Table_3-Feed_intake_and_efficiency_general_metabolism_and_temperament
Genes (6): CADPS2, CNTN6, COX15, FER, SLC18A2, TFDP2

Column: 12864_2025_12133_MOESM6_ESM.xlsx-Table_S_17B-Unnamed_1
Genes (19): ANKRD29, ARAP2, CACNA1E, CADM2, COMMD1, DEPDC1B, DNAJC15, DSG2, FARP1, GRAMD1B, HECW1, INPP4B, IYD, OR5M3, SMOC2, STK10, TRIM59, WDR64, ZNF175

Column: 12864_2025_12133_MOESM6_ESM.xlsx-Table_S_17C-Unnamed_1
Genes (5): KIAA1549L, MRC1, OR6A2, SLC17A1, STIM1

Column: 12864_2025_12133_MOESM6_ESM.xlsx-Table_S_17D-Unnamed_1
Genes (5): ABHD6, CLPB, EPHA4, GBP5, STIM1

Column: 12864_2025_12133_MOESM6_ESM.xlsx-Table_S_17E-Unnamed_1; 12864_2025_12133_MOESM14_ESM.xlsx-Table_S9_A-Unnamed_5; 12864_2025_12133_MOESM14_ESM.xlsx-Table_S9_B-Supplementary_table_9_B_Significative_SNPs_from_cross_population_analysis_of_fiber_producing_goats_vs_milk_producing_goats
Genes (13): AHCYL1, ARHGAP10, ATP13A4, BCL2L13, CEP120, CP, MED12L, NAMPT, PCDH12, RFX3, RGMB, SCNN1B, STON2

Column: 12864_2025_12133_MOESM6_ESM.xlsx-Table_S17F-Unnamed_1
Genes (14): ATP2B2, CLASP1, COL12A1, DTNA, MARCHF11, MYRIP, PER3, PLCZ1, ROR1, SH2D4A, STON2, TAAR2, TXNL1, UBL3

Column: 12864_2025_12133_MOESM10_ESM.xlsx-Supplementary_table_4_B-Unnamed_5
Genes (2002): A1CF, AACS, AAMDC, AAR2, AASS, AATF, ABAT, ABCA1, ABCA12, ABCB10, ABCB11, ABCC3, ABCC9, ABCD3, ABHD17C, ABHD2, ABI2, ABLIM2, ACACA, ACADL, ACAN, ACER2, ACO1, ACOX2, ACP7, ACSBG1, ACSS2, ACSS3, ACTL7B, ACTL8, ACTN2, ACTR5, ACVR1, ADAD1, ADAM7, ADAMTS12, ADAMTS17, ADAMTS19, ADAMTS3, ADAMTS5, ADAMTSL1, ADAMTSL3, ADAP2, ADARB2, ADCY10, ADCY8, ADCY9, ADD3, ADGB, ADGRA3, ADGRB3, ADGRD1, ADGRE5, ADGRF4, ADGRF5, ADGRG3, ADGRL2, ADI1, ADRA1D, AEBP2, AFF1, AFG1L, AFP, AGAP1, AGAP2, AGBL1, AGFG1, AGMO, AGPAT4, AGPS, AGXT2, AHNAK, AIG1, AIMP2, AJAP1, AK5, AKAP13, AKR1E2, AKT3, ALB, ALDH1A2, ALDH5A1, ALDH7A1, ALG14, ALG9, AMBP, AMPD3, ANGPT1, ANK3, ANKH, ANKRD16, ANKRD17, ANKRD27, ANKRD28, ANKRD29, ANKRD42, ANKRD44, ANKRD6, ANKRD66, ANKS1A, ANKS6, ANO1, ANO10, ANO2, ANO3, ANO4, ANO5, ANXA13, AOAH, AOX1, AP2S1, AP3B1, AP4S1, AP5M1, APAF1, APBA1, APBB1IP, APLF, APOD, APP, AQR, ARB2A, AREL1, ARFGEF1, ARFIP1, ARHGAP17, ARHGAP22, ARHGAP29, ARHGAP32, ARHGAP42, ARHGEF15, ARHGEF28, ARID3B, ARIH1, ARL9, ARMC9, ARNT2, ARPP21, ARRDC3, ARSK, ART4, ASAP1, ASAP2, ASB18, ASB3, ASB4, ASIC2, ASPH, ASTN2, ATAD2, ATAD5, ATF6, ATF7IP, ATG10, ATG4C, ATG7, ATIC, ATL3, ATP10A, ATP10B, ATP1B1, ATP2B1, ATP5MK, ATP6V0A1, ATP6V0A2, ATP7B, ATP8A1, ATP8A2, ATP8B4, ATP9A, ATR, ATRN, ATRNL1, ATXN7L3B, AUH, AUTS2, AVL9, AZIN2, B3GAT2, BACH2, BAIAP2L1, BAK1, BANK1, BARX2, BATF2, BBX, BCAS3, BCAT1, BCKDHB, BCL11A, BDKRB2, BDNF, BFSP2, BHMT, BICC1, BICD2, BICDL1, BIRC2, BIRC6, BLNK, BLTP1, BLTP2, BLTP3A, BMP5, BMPER, BNC2, BNIP2, BORA, BPI, BPIFA3, BRAF, BRCA2, BRI3BP, BRINP1, BRINP3, BRPF3, BTBD7, BTC, BUB1, C10orf67, C12orf56, C17orf78, C1D, C1GALT1, C1QTNF7, C1orf198, C1orf87, C3orf49, C4orf33, C5, C6orf58, C7, C7orf57, C8B, C8orf34, C8orf76, C9, CA10, CA12, CA6, CAAP1, CAB39L, CACNA1E, CACNA1I, CACNA2D1, CACNA2D3, CACNB4, CADM1, CADM2, CADPS2, CALCR, CALCRL, CALN1, CAMK1D, CAMK4, CAMTA1, CAPS2, CAPSL, CARMIL1, CATSPER2, CBY2, CCAR2, CCBE1, CCDC125, CCDC148, CCDC15, CCDC171, CCDC175, CCDC3, CCDC6, CCDC60, CCDC85A, CCDC88A, CCDC88C, CCDC90B, CCDC91, CCDC93, CCL17, CCL20, CCL22, CCN4, CCNJL, CCNY, CCSER1, CCSER2, CD207, CD276, CD2AP, CD44, CD5, CD6, CDC37, CDC5L, CDCP2, CDH10, CDH12, CDH13, CDH18, CDH19, CDH2, CDH20, CDH23, CDH3, CDH5, CDH6, CDH7, CDH8, CDH9, CDHR1, CDIN1, CDK14, CDK15, CDK6, CDK7, CDK8, CDKL1, CDX1, CDYL, CEBPZ, CELF2, CELF4, CELF6, CEMIP, CENPU, CEP112, CEP126, CEP128, CEP250, CEP43, CEP63, CEP85L, CEP89, CEP97, CERKL, CERS6, CETN1, CFAP206, CFAP20DC, CFAP221, CFAP43, CFAP61, CFAP91, CFDP1, CFI, CFLAR, CHD1, CHD2, CHN1, CHN2, CHP1, CHRDL2, CHRNA1, CHRNA3, CHRNE, CHST11, CHST8, CHSY1, CIB2, CIMIP1, CIMIP4, CKAP4, CLASP1, CLCA2, CLEC4F, CLGN, CLIC5, CLMN, CLN6, CLN8, CLSPN, CLXN, CMSS1, CMTM4, CMTM8, CMTR1, CMYA5, CNBD1, CNBD2, CNGB3, CNIH4, CNKSR3, CNMD, CNN3, CNOT10, CNTFR, CNTN1, CNTN3, CNTN4, CNTN5, CNTN6, CNTNAP5, CNTRL, COBLL1, COG3, COG6, COL14A1, COL15A1, COL24A1, COL26A1, COL28A1, COL4A4, COL6A6, COLEC12, COLGALT2, COPS7B, CORIN, CORO1C, CORO2B, COX10, CPA6, CPB2, CPD, CPED1, CPLANE1, CPQ, CPS1, CPXM2, CPZ, CRADD, CREBBP, CRIM1, CRISP1, CRMP1, CROT, CRPPA, CRTAM, CRYBA4, CRYL1, CSF1R, CSF2RB, CSGALNACT2, CSMD2, CSMD3, CSNK1G1, CSRNP3, CSRP3, CTCFL, CTDSP2, CTNNA3, CTNNAL1, CTNNBL1, CTSC, CTSH, CTTN, CTTNBP2, CUL3, CUL7, CUX2, CWC25, CWC27, CWF19L2, CXCL12, CXXC4, CYB5A, CYFIP2, CYP39A1, CYTH3, CYYR1, DAAM1, DAAM2, DAB1, DACH1, DAD1, DAO, DAPK2, DCAF6, DCC, DCDC2C, DCLK1, DCLRE1A, DCTN1, DDAH1, DDIAS, DDR2, DDX10, DDX17, DEFB114, DENND11, DENND2A, DENND2B, DENND4A, DENND5B, DEPDC5, DERA, DESI2, DEUP1, DGKB, DGKE, DGKH, DHRS12, DHRS9, DHX33, DHX35, DHX37, DIAPH3, DIO1, DIP2C, DISC1, DLG2, DLGAP1, DMRT1, DMTF1, DMXL1, DNAAF11, DNAH10, DNAH11, DNAH3, DNAH5, DNAH7, DNAH8, DNAH9, DNAI2, DNAI4, DNAJC15, DNAJC17, DNAJC28, DNAJC5B, DNAJC6, DNAJC7, DNER, DOCK1, DOCK10, DOCK3, DOCK4, DOCK5, DOCK8, DOK6, DPH6, DPP10, DPP6, DPP8, DPY19L3, DROSHA, DSC2, DSC3, DSE, DSG4, DST, DTL, DTNA, DTWD1, DYNC2H1, DYSF, DZIP1L, E2F7, EBPL, EDEM2, EDIL3, EDNRA, EEF1AKMT1, EFCAB11, EFNB2, EGFLAM, EGFR, EGR4, EHD4, EIF2A, EIF2AK2, EIF2AK3, EIF2AK4, EIF3E, EIF4E3, EIF4ENIF1, EIPR1, ELAPOR2, ELAVL2, ELMO1, ELOVL2, ELOVL7, ELP2, ELP3, EMC7, EMCN, EML1, EML6, ENOPH1, ENOX1, ENPP3, ENPP6, ENTREP2, EPB41L1, EPB41L3, EPB41L4A, EPB41L4B, EPC2, EPHA3, EPHA6, EPHB2, EPHX2, EPS15, EPS8, ERC2, ERGIC1, ERICH3, ESM1, ESR1, ESRP1, ESRRG, ETFA, ETFDH, ETV1, EVL, EXD1, EXOC2, EXOG, EYA2, EYA3, EYA4, F11, F5, FAM107A, FAM114A2, FAM124A, FAM13C, FAM171B, FAM174A, FAM174B, FAM180A, FAM181B, FAM184A, FAM91A1, FANCM, FAP, FAR1, FARP1, FASTKD1, FASTKD4, FAT4, FBLN5, FBN1, FBXL17, FBXL22, FBXL7, FBXO15, FBXO25, FBXO32, FBXO42, FBXO5, FBXO7, FER, FER1L6, FGD2, FGF10, FGF14, FGF2, FGF7, FGGY, FHAD1, FHIP1A, FHOD3, FIG4, FIGN, FKBP15, FKTN, FLI1, FLNB, FLT1, FMN1, FMN2, FMNL2, FN1, FNDC3A, FNIP2, FOCAD, FOXG1, FOXK2, FOXO1, FOXO3, FOXP1, FREM2, FREM3, FRMD5, FRMD6, FRMPD2, FRY, FSCN1, FSTL4, FSTL5, FTO, FYB1, GAB1, GAB2, GABARAPL1, GABBR2, GABPA, GABRA2, GABRB2, GABRG3, GABRR2, GAD2, GADL1, GALNT1, GALNT10, GALNT17, GALNT18, GALNT8, GALNT9, GANC, GAP43, GAPT, GAREM1, GARS1, GAS2, GATA6, GATB, GBE1, GC, GCA, GCFC2, GCLC, GCM2, GCN1, GCNT2, GDA, GDE1, GDNF, GEMIN4, GEMIN5, GEMIN6, GFOD1, GFRA1, GGCX, GHITM, GHR, GINS1, GJC3, GK5, GLI2, GLI3, GLIS1, GLO1, GLOD4, GLRX5, GLT1D1, GLT8D2, GMDS, GNA14, GNAI1, GNAO1, GNAQ, GNG2, GOLGA5, GOLM2, GOPC, GPATCH2, GPBP1, GPD2, GPM6A, GPR137C, GPR33, GPX6, GPX8, GRAMD1B, GRB10, GRIA1, GRIA2, GRID2, GRIK2, GRIK4, GRIN2B, GRIN3A, GRIP1, GRK3, GRK4, GRM1, GRM5, GRM7, GSDME, GSG1L, GSTA4, GTF2A1L, GTF2F2, GTF2H5, GTF2I, GTF3C1, GUCY1A1, GUCY2C, GXYLT2, GZMK, HAGH, HAL, HAT1, HAUS6, HCFC2, HCN1, HCRTR2, HDAC9, HECW1, HECW2, HEPACAM2, HERC1, HERPUD2, HESX1, HGS, HGSNAT, HHLA1, HIP1, HIPK2, HIPK3, HK2, HLA-DOB, HLCS, HMCN1, HMCN2, HMGCLL1, HOATZ, HOGA1, HOMER1, HOOK1, HPCAL4, HPGD, HPSE2, HS2ST1, HS3ST3A1, HS3ST5, HSD17B14, HSD17B2, HSD17B7, HSPA8, HTR2A, HUNK, HYCC2, HYDIN, IBTK, ICA1, ICE1, ICE2, IDI1, IDO2, IER5, IFFO2, IFIH1, IFNLR1, IFT25, IFT52, IFT88, IGF1, IGF1R, IGF2BP3, IGFBP2, IGFBP3, IGFBP5, IGSF10, IGSF21, IKZF1, IKZF2, IL12B, IL12RB2, IL15, IL17A, IL17D, IL21R, IL23R, IL6ST, IL7R, ILDR2, INCENP, INPP4B, INPP5A, INSC, INSYN1, INSYN2B, INTS4, INTS6, INTS8, IPCEF1, IQCE, IQCH, IQGAP2, IQGAP3, IRAG2, IREB2, IRF2, ISG20L2, ISOC1, ITGA1, ITGA11, ITGA2, ITGA4, ITGA6, ITGA9, ITGB2, ITGB3BP, ITIH1, ITK, ITPR1, ITPR2, ITSN1, IYD, JADE1, JAM2, JARID2, JAZF1, JMJD4, JUP, KANK1, KANK4, KATNIP, KAZN, KCNAB2, KCND2, KCNH5, KCNH7, KCNH8, KCNJ1, KCNJ11, KCNJ3, KCNJ6, KCNK2, KCNMA1, KCNN2, KCNN3, KCNQ1, KCNQ3, KCNQ5, KCP, KCTD15, KCTD3, KCTD6, KDM7A, KDR, KHDRBS2, KHDRBS3, KIAA0586, KIAA0825, KIAA1549L, KIAA1614, KIAA1671, KIAA1755, KIF12, KIF13A, KIF14, KIF20B, KIF21A, KIF5C, KIF6, KIFC3, KIRREL3, KITLG, KLF12, KLHL1, KLHL14, KLHL32, KLHL33, KLHL41, KLHL42, KMO, KNTC1, KPNA3, KRT20, KSR1, KSR2, KYNU, L2HGDH, L3MBTL3, LAMA3, LAMC2, LANCL1, LANCL2, LAPTM5, LARGE1, LARP1, LARP1B, LATS2, LCMT1, LCP1, LCP2, LDB3, LEPR, LEPROT, LGI2, LHCGR, LHFPL6, LIFR, LIMK1, LIPA, LIPC, LMBR1, LMBRD1, LMLN, LMO7, LMOD2, LNX2, LPAR1, LPAR3, LPIN2, LPL, LRBA, LRCH1, LRCH3, LRFN2, LRFN5, LRIG3, LRIT1, LRIT2, LRP1, LRP1B, LRP2, LRP8, LRRC63, LRRC7, LRRC9, LRRK1, LRRK2, LRRTM3, LSAMP, LSM8, LTBP1, LTN1, LYPD6B, LYRM9, LYSMD4, MAGI2, MAGI3, MAL2, MALRD1, MAN1A1, MAN2A1, MAP2K5, MAP3K1, MAP3K19, MAP3K20, MAP3K21, MAP3K5, MAP7, MAPK10, MAPK13, MAPK14, MAPK8, MAPRE2, MARCHF11, MARF1, MARK1, MARK2, MARK3, MARS2, MASP1, MATN2, MAX, MBNL2, MCC, MCCC2, MCF2L2, MCM3, MCM9, MCPH1, MCTP1, MCTP2, MCUB, MDFIC2, MDGA2, MDH2, MDN1, ME1, MED12L, MED27, MED28, MEGF10, MEGF11, MEGF9, MEI4, MEMO1, METTL25, MEX3C, MFAP3, MGAT4C, MGAT5, MGP, MGST1, MGST2, MIB1, MICAL2, MICU2, MIDEAS, MIER3, MINPP1, MIOS, MIPEP, MIS18A, MKLN1, MLF1, MLH3, MLLT3, MLPH, MMD2, MNAT1, MOBP, MOCOS, MOCS1, MOCS2, MON1B, MORF4L1, MPPED2, MREG, MRNIP, MROH2A, MRPL44, MRPS10, MRPS31, MS4A15, MS4A8, MSANTD3, MSI2, MSRB3, MTCL3, MTHFD1L, MTR, MTRF1, MTRF1L, MTSS1, MTTP, MTUS1, MUSK, MYBPHL, MYCT1, MYH10, MYH15, MYL1, MYL10, MYL12A, MYL4, MYLK4, MYO10, MYO16, MYO1B, MYO1D, MYO1E, MYO3B, MYO9A, MYOCD, MYOM1, MYOZ2, MYPN, MYRIP, MYSM1, MYT1L, MYZAP, MZT1, NAA16, NAAA, NAALADL2, NADK2, NAGPA, NAIP, NALCN, NALF1, NARS1, NARS2, NAV2, NAV3, NCALD, NCAM2, NCAPG2, NCF2, NCK2, NCKAP5, NCOA2, NCOR2, NDNF, NDRG1, NDRG4, NDUFC2, NDUFS4, NEB, NEDD4L, NEDD9, NEK5, NELL1, NEMF, NEO1, NFIA, NFKB1, NFRKB, NGDN, NHSL1, NID2, NIFK, NINL, NIPBL, NKAIN3, NLK, NMNAT2, NNT, NOCT, NOL10, NOL4, NOS1, NOSTRIN, NOTCH2, NOX3, NOX4, NPAS2, NPEPPS, NPHP3, NPR3, NPSR1, NR1H4, NRAP, NRCAM, NRDE2, NRF1, NRG4, NRXN1, NT5C1A, NTAQ1, NTM, NTPCR, NTRK2, NTRK3, NTS, NUDCD3, NUDT12, NUDT15, NUDT3, NUFIP1, NUP155, NUSAP1, NXNL2, NXPH3, NYAP2, OC90, OCA2, OGFRL1, OLA1, OLFML1, OPCML, OPN5, OPTN, OR10A4, OR10G6, OR12D3, OR2AE1, OR51I2, OR52N5, OR5C1, OS9, OSBP2, OSBPL3, OSBPL8, OSCP1, OSMR, OTOG, OTOGL, OTOP1, OTUB2, OTUD7A, OXR1, P2RX3, P4HA3, PACS1, PAFAH2, PAH, PAK5, PALD1, PALLD, PALM2AKAP2, PALMD, PAM, PAMR1, PANK1, PAPPA, PAQR5, PAQR8, PARD3, PARM1, PARP8, PARP9, PARVA, PATJ, PAX3, PCBP3, PCCA, PCCB, PCDH15, PCDH17, PCDH20, PCDH8, PCDH9, PCDHA3, PCLO, PCNX1, PCNX2, PCOLCE2, PCSK6, PDE1A, PDE1B, PDE1C, PDE4B, PDE4D, PDE6H, PDE7B, PDGFB, PDGFC, PDGFD, PDGFRL, PDK4, PDS5B, PDXDC1, PDZD2, PECAM1, PECR, PER3, PEX6, PFKFB2, PGBDF, PGK2, PGM2, PGM5, PGR, PHACTR1, PHACTR2, PHACTR3, PHC1, PHF20, PHLDB3, PHYH, PI4K2A, PID1, PIF1, PIGR, PIGU, PIK3AP1, PIK3C2G, PIK3C3, PIM1, PIPOX, PITPNB, PKD1L2, PKHD1, PKHD1L1, PKM, PKNOX2, PKP4, PLA2R1, PLAAT5, PLCG2, PLCH1, PLCXD2, PLEKHA5, PLEKHA7, PLEKHF2, PLEKHG1, PLEKHO2, PLLP, PLPP3, PLPPR1, PLPPR5, PLS1, PLXDC2, PLXNC1, PNPLA8, POC5, POLH, POLR1E, POLR2M, POLR3A, PON3, POSTN, PPARGC1B, PPBP, PPFIBP1, PPIP5K2, PPM1H, PPM1L, PPP1CC, PPP1R12B, PPP1R13B, PPP1R16B, PPP2R5C, PPP2R5E, PPP3CA, PPP4R3A, PRCP, PRDM2, PRDX5, PREX1, PREX2, PRICKLE2, PRIMA1, PRKCB, PRKD2, PRKRA, PRLR, PRMT2, PRMT3, PROCR, PRODH2, PROM1, PRORP, PRPSAP2, PRR16, PRRC1, PSD2, PSD3, PSMB3, PSMC1, PSME4, PSPH, PTCHD4, PTGDR, PTGIS, PTH, PTH2R, PTK2, PTK2B, PTPN14, PTPRG, PTPRK, PTPRM, PTPRN2, PTPRO, PTPRR, PTPRT, PTPRZ1, PXDN, PXK, PXT1, R3HDM1, RAB14, RAB30, RAB31, RAB3C, RAB3GAP2, RAB44, RABGAP1L, RABGEF1, RAD23B, RAF1, RAI14, RALGAPA1, RALGPS2, RANBP3L, RAP1A, RAP1GDS1, RAPGEF2, RAPGEF4, RAPGEF5, RARS1, RASGRF1, RASSF2, RASSF4, RASSF8, RASSF9, RBFOX1, RBL2, RBM11, RBM28, RBM47, RBMS1, RBMS3, RBSN, RCAN3, RCBTB2, RCOR1, RDX, RELB, RELN, RETREG1, REXO5, RFC1, RFX4, RGCC, RGL1, RGMB, RGS17, RGS7BP, RHBDD1, RHEX, RHOJ, RIC1, RIC3, RICTOR, RIF1, RILPL1, RIMBP2, RIMS1, RIMS2, RIN3, RIPOR2, RLBP1, RMDN3, RMND1, RNASEH2B, RND3, RNF130, RNF135, RNF150, RNF175, RNF180, RNF216, RNF32, RNF38, RNF6, RNF8, ROR1, ROR2, RORA, RPRD1A, RPRD1B, RPS6KA5, RPS6KB1, RPUSD2, RRAS2, RRN3, RRP1B, RSF1, RSPH3, RSPO2, RTRAF, RTTN, RUBCNL, RUNX2, RUSC2, RXFP1, RYR2, RYR3, SACK1B, SACK1G, SANBR, SARM1, SART3, SASH1, SAXO1, SBF2, SBK1, SCAF8, SCAMP2, SCAPER, SCARB1, SCFD2, SCG5, SCIN, SCLT1, SCN10A, SCN11A, SCN1A, SCN2A, SCN5A, SCN8A, SCN9A, SCOC, SCP2, SCRN1, SCUBE2, SDAD1, SDC2, SDCCAG8, SDK1, SEC22A, SEC24B, SEL1L3, SEMA3A, SEMA3C, SEMA3D, SEMA3E, SEMA4D, SERGEF, SERINC5, SERP2, SERPINB11, SERPINE2, SETX, SF3B6, SFMBT2, SFTA2, SFXN5, SGCD, SGIP1, SGMS1, SGPP2, SGSM1, SH2D1B, SH2D4B, SH3PXD2B, SH3TC2, SHANK2, SHC3, SHCBP1, SHLD1, SHLD2, SHTN1, SIAH3, SIK3, SIN3B, SIRT4, SKIC3, SLAIN1, SLC10A2, SLC10A7, SLC13A1, SLC13A4, SLC14A2, SLC16A7, SLC16A9, SLC17A1, SLC17A8, SLC1A2, SLC1A3, SLC1A6, SLC22A1, SLC22A23, SLC22A8, SLC24A2, SLC24A4, SLC25A13, SLC25A15, SLC25A27, SLC25A46, SLC26A8, SLC28A1, SLC29A4, SLC30A5, SLC30A9, SLC35D4, SLC35F1, SLC35F5, SLC36A1, SLC36A4, SLC37A2, SLC38A11, SLC39A10, SLC39A12, SLC41A2, SLC43A2, SLC44A1, SLC44A3, SLC45A2, SLC47A1, SLC4A10, SLC4A4, SLC4A7, SLC5A12, SLC6A15, SLC6A4, SLC6A5, SLC7A14, SLC9A1, SLC9A8, SLC9A9, SLCO1A2, SLCO3A1, SLCO4C1, SLIT1, SLMAP, SLX9, SMAD3, SMAD6, SMARCA2, SMARCAL1, SMC2, SMIM13, SMOC2, SMURF1, SND1, SNTG1, SNTG2, SNX18, SNX30, SNX31, SNX6, SNX9, SOHLH2, SORBS1, SORCS1, SORCS3, SORD, SOX5, SOX6, SP3, SPACA3, SPAG17, SPAG5, SPARC, SPATA13, SPATA16, SPATA17, SPATA6, SPATS1, SPDL1, SPEF2, SPG21, SPHKAP, SPMIP2, SPMIP7, SPOP, SPP2, SPPL3, SPRED1, SPRYD4, SPRYD7, SPTLC2, SPZ1, SQSTM1, SREBF2, SRGAP1, SRSF1, SSBP3, SSX2IP, ST3GAL1, ST8SIA2, ST8SIA4, STAB2, STAMBPL1, STARD13, STAT3, STAT4, STEAP3, STIM2, STK17B, STK24, STK3, STK32B, STK33, STK38L, STK39, STOML3, STOX2, STPG2, STRC, STX12, STX2, STXBP4, STXBP6, STYK1, SUCLA2, SUCLG2, SULF2, SULT6B1, SUMF1, SUPT20H, SUPT3H, SUPT6H, SUSD1, SV2B, SVEP1, SWAP70, SYCP2L, SYK, SYNE1, SYNE3, SYNPO, SYT1, SYT10, SYT9, TACSTD2, TAF2, TAF3, TAF4B, TAF6L, TAFA4, TAL2, TANC1, TANGO6, TAPT1, TARS3, TAS2R7, TBC1D22B, TBC1D2B, TBC1D31, TBC1D9, TBX15, TBX5, TCEA3, TCEANC2, TCF7L1, TCP11L2, TCTN2, TDG, TDP1, TDRD3, TDRD9, TDRP, TEAD1, TECPR2, TECTB, TENM2, TENM3, TENM4, TEP1, TESMIN, TET1, TEX14, TFAP2B, TFCP2L1, TFF1, TFIP11, TGFBR2, TGM2, THADA, THSD1, THSD4, THSD7A, THSD7B, TIAM1, TIAM2, TINAG, TJP1, TJP2, TLN2, TLR2, TM2D1, TM7SF3, TMC3, TMCO1, TMCO4, TMED3, TMEFF1, TMEFF2, TMEM106B, TMEM108, TMEM117, TMEM130, TMEM132B, TMEM132C, TMEM143, TMEM154, TMEM163, TMEM165, TMEM170A, TMEM170B, TMEM196, TMEM217, TMEM231, TMEM232, TMEM243, TMEM245, TMEM253, TMEM266, TMEM38B, TMEM45B, TMEM61, TMEM65, TMEM87B, TMIGD1, TMOD2, TMPRSS11D, TMPRSS11E, TMPRSS6, TMTC1, TMTC2, TMTC4, TMX4, TNC, TNFRSF11A, TNFRSF21, TNFSF11, TNIP3, TNKS2, TNN, TNNI3K, TNPO3, TNR, TOMM20L, TOPAZ1, TOPBP1, TP63, TPST1, TRABD2B, TRAM2, TRAPPC12, TRIM10, TRIM16, TRIM26, TRIM27, TRIM33, TRIM44, TRIM9, TRIO, TRNT1, TRPC3, TRPC6, TRPM1, TRPM8, TRRAP, TSHZ2, TSPAN14, TSPEAR, TTC21B, TTC23, TTC23L, TTC27, TTC29, TTC4, TTC5, TTLL5, TTLL7, TUB, TUBAL3, TULP4, TUSC3, TXNDC16, U2AF1, UBASH3B, UBC, UBE2Q2, UBE3C, UBXN4, UCK2, UGCG, UGGT2, ULK3, ULK4, UMAD1, UMOD, UNC45B, UNC5C, UNC79, UNC80, UQCC1, URB1, USP12, USP3, USP35, USP44, USP46, USP47, USP6NL, USP7, UST, UTP20, UTS2B, VAV3, VCAN, VEPH1, VIRMA, VMA12, VOPP1, VPS13A, VPS13C, VPS36, VPS41, VPS50, VPS52, VPS53, VSTM4, VTI1A, VWA8, VWC2L, VWF, WAPL, WASHC5, WBP4, WDFY1, WDFY2, WDR20, WDR25, WDR27, WDR37, WDR7, WDR70, WDR72, WDR76, WIPI2, WNK1, WRN, WWC1, WWC2, XIRP2, XKR4, XPR1, XRCC4, XRCC5, XXYLT1, YBX3, YIPF1, YIPF2, YWHAG, ZBBX, ZBTB16, ZBTB43, ZC3H13, ZC3HC1, ZCCHC14, ZDHHC14, ZDHHC17, ZFAT, ZFP64, ZFYVE9, ZHX1, ZMAT4, ZNF143, ZNF217, ZNF268, ZNF277, ZNF304, ZNF341, ZNF366, ZNF394, ZNF407, ZNF451, ZNF462, ZNF572, ZNF618, ZNF684, ZNF710, ZNF84, ZNHIT6, ZP4, ZRANB3, ZSCAN31, ZSWIM6, ZZEF1
